Paper: PMC4741023
Gene lists read by software from the paper's tables and supplementary files (Rummagene). Names were converted to human gene symbols, whatever the organism studied; row order is not kept.

Column: 12863_2016_341_MOESM1_ESM.docx-3-Associated_Proteins
Genes (10): ACTG1, CGN, MYL1, MYL11, MYL6, RHOA, TNNC2, TNNI2, TNNI3, TTN
